Paper: PMC11707409
Gene lists read by software from the paper's tables and supplementary files (Rummagene). Names were converted to human gene symbols, whatever the organism studied; row order is not kept.

Column: JIMD-48-0-s001.docx-8-Gene
Genes (261): ABAT, ABCB11, ABCB4, ABCC8, ABCD1, ABCD4, ACAD9, ACADM, ACADVL, ACAT1, ADA, AGA, AGL, AGXT, AHCY, AK2, AKR1D1, AKT2, ALAD, ALAS2, ALDH5A1, ALDH7A1, ALDOB, ALG5, ALPL, AMN, AMT, AP1S1, APOA5, APOB, APOC2, APOE, APRT, ARG1, ARSA, ARSB, ASL, ASS1, ATAD1, ATP5F1B, ATP7A, ATP7B, ATP8B1, BAAT, BCKDHA, BCKDHB, BCKDK, BPGM, BTD, C2orf69, CA5A, CAD, CBLIF, CBS, CD320, COQ5, COQ6, COQ8A, CP, CPS1, CPT1A, CPT2, CTNS, CTPS1, CYP11B1, CYP17A1, CYP21A2, CYP27A1, DBT, DDC, DHCR7, DHFR, DLAT, DLD, DNAJC12, ECHS1, ETFA, ETFB, ETFDH, ETHE1, FARSB, FBP1, FOLR1, FUCA1, G6PC1, GAA, GALC, GALE, GALK1, GALNT3, GALT, GAMT, GATM, GBA1, GBE1, GCDH, GCH1, GCSH, GLA, GLDC, GLUD1, GLUL, GNE, GOT2, GPIHBP1, GRIN1, GRIN2A, GRIN2B, GRIN2D, GUSB, GYS2, HADHA, HADHB, HAMP, HIBCH, HJV, HLCS, HMBS, HMGCL, HMGCS2, HSD3B2, HSD3B7, IARS1, IDS, IDUA, INS, IVD, JAGN1, KCNJ11, LARS1, LCAT, LDLR, LDLRAP1, LMBRD1, LMF1, LPL, MAN2B1, MARS1, MC2R, MCCC1, MCCC2, MCEE, MFSD8, MMAA, MMAB, MMACHC, MMADHC, MMUT, MOCS1, MRAP, MTHFR, MTHFS, MTR, MTRR, NAXE, NFE2L2, NPC1, NPC2, NR1H4, NUP107, OAT, OTC, OXCT1, PAH, PCBD1, PCCA, PCCB, PDHA1, PDHB, PDHX, PDP1, PDXK, PGM1, PHGDH, PIGA, PIGM, PIGO, PIK3CG, PLPBP, PMM2, PNPO, PRPS1, PSAT1, PSPH, PTS, PYGM, RBM28, RPL11, RPL15, RPL18, RPL26, RPL27, RPL35, RPL35A, RPL5, RPS10, RPS15A, RPS17, RPS19, RPS26, RPS27, RPS28, RPS29, RPS7, RRM2B, SAMHD1, SAR1B, SARS1, SEC23B, SI, SLC16A1, SLC18A2, SLC19A2, SLC19A3, SLC22A5, SLC25A12, SLC25A13, SLC25A19, SLC25A20, SLC25A32, SLC25A36, SLC27A5, SLC2A1, SLC2A2, SLC30A10, SLC31A1, SLC35A2, SLC35C1, SLC37A4, SLC39A14, SLC39A4, SLC39A7, SLC39A8, SLC40A1, SLC46A1, SLC51A, SLC52A2, SLC52A3, SLC5A1, SLC5A6, SLC6A6, SLC6A8, SPR, STAR, TAT, TCN2, TF, TFR2, TH, TK2, TMLHE, TPK1, TPP1, TRMU, TSR2, TTPA, UMPS, UQCRC1, UROD, UROS, VPS16
